Paper: PMC6491742
Source: Rummagene, which extracts columns of genes from supplementary tables. Genes are given as human symbols even where the study used another organism, and not in the table's order.

Column: fphar-10-00373.nxml--Target
Caption: characterization of TCR, which will produce superior specificity and potency (Lai et al., 2018). **Table 1**  Current clinical phase III/IV trials of ADCsHER2Nectin-4FRαCD33CD30CD22EGFR
Genes (5): ERBB2, TNFRSF8, CD33, EGFR, CD22
